Paper: PMC10176748
Source: Rummagene, which extracts columns of genes from supplementary tables. Genes are given as human symbols even where the study used another organism, and not in the table's order.

Column: 13578_2023_1024_MOESM7_ESM.xlsx-Sheet1-Additional_file_7_Table_S3_The_details_of_antibodies_and_dilutions_used_in_the_study
Caption: the NIH Image analysis program ImageJ. The antibodies used are shown in Additional file **7**  Additional file 7: Table S3. The details of antibodies used in the study
Genes (15): ACTB, ADAMTS1, AREG, EREG, HAS2, HERC6, ISG15, PTGS2, PTX3, RUNX2, TNFAIP6, TRIM25, UBA7, UBE2L6, USP18
